Paper: PMC12512388
Source: Rummagene, which extracts columns of genes from supplementary tables. Genes are given as human symbols even where the study used another organism, and not in the table's order.

Column: 12964_2025_Article_2430.nxml-Table_1-Septin
Genes (8): SEPTIN11, SEPTIN14, SEPTIN3, SEPTIN4, SEPTIN5, SEPTIN7, SEPTIN8, SEPTIN9
